Source: Rummagene, which extracts columns of genes from supplementary tables. Genes are given as human symbols even where the study used another organism, and not in the table's order.

Genes (5): IDO1, IL10, IL2, IL6R, SOCS1
Column: imm0146-0194.nxml--Stabilizing_factor

Paper: PMC4582961
